Paper: PMC11252965
Gene lists read by software from the paper's tables and supplementary files (Rummagene). Names were converted to human gene symbols, whatever the organism studied; row order is not kept.

Column: mmc6.xlsx-data_from_STITCH-Menthol_responsive_proteins
Genes (35): ANK1 ATF3 ATG3 BDKRB2 CASP3 CNGA2 DYSF FER1L6 HTR3A KNG1 MAPK8 MYOF OPRK1 OTOF P2RX2 P2RX3 PIRT SPEN TMPRSS11D TOP1 TOP2A TOP2B TRPA1 TRPM1 TRPM2 TRPM3 TRPM4 TRPM5 TRPM7 TRPM8 TRPV1 TRPV3 UGT2B11 UGT2B7 ZNF77

Column: mmc7.xlsx-Sheet1-Protein_from_sorting_Molt-4
Genes (1998): AAMDC AARS1 AASDHPPT ABCC1 ABCC4 ABCE1 ABCF1 ABCF2 ABHD17B ABI1 ABI2 ABI3 ABRACL ACACA ACACB ACADM ACAT2 ACLY ACO1 ACO2 ACOT13 ACOT7 ACP1 ACSL3 ACSL4 ACTB ACTBL2 ACTC1 ACTG1 ACTL6A ACTN1 ACTN4 ACTR10 ACTR1A ACTR1B ACTR2 ACTR3 ADA ADAM10 ADAMTS1 ADAMTS4 ADAR ADGRG1 ADH5 ADK ADRM1 ADSL ADSS2 AEBP1 AFG2B AGA AGL AGPS AGTRAP AHCY AHCYL1 AHSA1 AIMP1 AIMP2 AIP AK2 AKR1A1 AKR1B1 AKR7A2 ALCAM ALDH16A1 ALDH18A1 ALDH9A1 ALDOA ALDOC ALOX12B ANAPC1 ANAPC10 ANAPC4 ANAPC7 ANGPTL2 ANO6 ANP32A ANP32B ANP32E ANTXR2 ANXA1 ANXA11 ANXA2 ANXA4 ANXA5 ANXA6 ANXA7 AP1B1 AP1G1 AP1S1 AP2A1 AP2A2 AP2B1 AP2M1 AP2S1 AP3B1 AP3D1 AP3S1 APEH APEX1 API5 APOB APOC3 APOE APOO APRT AQR ARCN1 ARF1 ARF4 ARF5 ARF6 ARFGEF1 ARHGAP15 ARHGAP17 ARHGAP45 ARHGDIA ARHGDIB ARHGEF2 ARHGEF7 ARID1A ARL2 ARL3 ARL6IP1 ARL8B ARMC10 ARMC8 ARPC1B ARPC2 ARPC3 ARPC4 ARPC5 ARPC5L ASF1B ASH2L ATG3 ATG4B ATIC ATP11C ATP13A3 ATP1A1 ATP1A3 ATP1B3 ATP2A2 ATP2A3 ATP2B1 ATP2B4 ATP5F1A ATP5F1B ATP5F1C ATP5F1D ATP5ME ATP5MG ATP5PB ATP5PD ATP5PO ATP6V0A1 ATP6V0A2 ATP6V0D1 ATP6V1A ATP6V1B2 ATP6V1E1 ATP6V1G1 ATP6V1H ATRX ATXN10 AURKB AVL9 B2M BABAM2 BAG2 BAG6 BANF1 BAZ1A BAZ1B BCAS2 BCAT1 BCCIP BCLAF1 BDH2 BLMH BLOC1S1 BLOC1S2 BNIPL BOLA2 BRCC3 BRIX1 BSG BST2 BTAF1 BTF3 BUB3 BUD31 BYSL BZW1 C12orf57 C1QBP C2CD5 C5 C8orf33 CAB39 CACYBP CAD CADM1 CALM1 CALR CAMK2G CAND1 CANX CAP1 CAPG CAPN1 CAPNS1 CAPRIN1 CAPZA1 CAPZA2 CAPZB CARHSP1 CARMIL1 CARMIL2 CARS1 CASP14 CASP3 CASP6 CBFB CBX3 CBX5 CCAR2 CCNY CCR1 CCT2 CCT3 CCT4 CCT5 CCT6A CCT7 CCT8 CD109 CD151 CD1B CD1C CD2AP CD38 CD3D CD3E CD44 CD47 CD5 CD53 CD59 CD6 CD63 CD81 CD82 CD9 CD99 CDC23 CDC37 CDC42 CDC42BPA CDC42SE2 CDC50A CDC5L CDCA8 CDK1 CDK2 CDK5 CDK6 CDO1 CELF2 CENPE CEP55 CFAP20 CFL1 CHCHD3 CHD1 CHD4 CHMP4B CHMP6 CHORDC1 CIAO2B CIAPIN1 CIRBP CIT CKAP5 CLASP1 CLCN3 CLIC1 CLIC4 CLPP CLTA CLTB CLTC CLTCL1 CLUH CMPK1 CMTM6 CMTR1 CNBP CNDP2 CNNM3 CNNM4 CNOT1 CNOT10 CNOT11 CNOT2 CNOT7 CNOT9 CNP COG2 COG3 COG5 COG8 COL5A3 COL6A1 COL6A2 COL6A3 COL9A1 COLGALT1 COMMD1 COMMD10 COMMD3 COMMD4 COMMD9 COMT COPA COPB1 COPB2 COPE COPG1 COPG2 COPS2 COPS3 COPS4 COPS6 COPS7B COPS8 COPZ1 COQ6 CORO1A CORO1C CORO7 COTL1 COX4I1 COX5A COX5B CPD CPNE1 CPNE3 CPSF1 CPSF3 CPSF6 CPSF7 CRABP1 CRNKL1 CROCC CS CSDE1 CSE1L CSK CSNK2A1 CSNK2B CSRP1 CSTB CSTF3 CTBP1 CTPS1 CTSD CTSS CUL1 CUL2 CUL4A CUL4B CUTA CXCR4 CYB5B CYB5R3 CYBB CYC1 CYFIP1 CYFIP2 CYRIB DAD1 DARS1 DBN1 DBNL DCAF1 DCAF7 DCD DCK DCTN1 DCTN2 DCTN3 DCTN4 DCTPP1 DCUN1D5 DCXR DDAH1 DDAH2 DDB1 DDOST DDX1 DDX17 DDX18 DDX19A DDX20 DDX21 DDX23 DDX24 DDX27 DDX39A DDX39B DDX3X DDX3Y DDX46 DDX47 DDX5 DDX50 DDX6 DECR1 DEF6 DEK DENND2D DERA DHFR DHPS DHX15 DHX16 DHX30 DHX36 DHX8 DHX9 DIAPH1 DICER1 DIMT1 DIP2B DIS3 DKC1 DLD DLG1 DLG3 DMD DNAAF5 DNAJA1 DNAJA2 DNAJB1 DNAJB11 DNAJC10 DNAJC13 DNAJC19 DNAJC5 DNAJC7 DNAJC9 DNM1L DNM2 DNMT1 DNPEP DOCK10 DOCK2 DOCK8 DOP1B DPF2 DPP3 DPY30 DPYSL2 DRG1 DRG2 DSG1 DSG2 DSP DSTN DTYMK DUT DYNC1H1 DYNC1LI1 DYNLL1 DYNLL2 DYNLRB1 DYNLT1 ECH1 ECHDC1 ECHS1 ECM2 ECPAS EDC3 EDC4 EEF1A1 EEF1B2 EEF1D EEF1E1 EEF1G EEF2 EFHD2 EFR3A EFTUD2 EHD1 EHD4 EIF1 EIF1AX EIF1B EIF2A EIF2AK2 EIF2B1 EIF2B2 EIF2B3 EIF2B4 EIF2B5 EIF2S1 EIF2S2 EIF2S3 EIF3A EIF3B EIF3C EIF3D EIF3E EIF3F EIF3G EIF3H EIF3I EIF3J EIF3K EIF3L EIF3M EIF4A1 EIF4A2 EIF4A3 EIF4E EIF4G1 EIF4G2 EIF4H EIF5 EIF5A EIF5B EIF6 ELAVL1 ELMO1 ELMO2 ELOB ELOC ELOVL5 ELP1 ELP2 EMB EMG1 EML3 EML4 ENO1 ENO2 ENOPH1 EPB41 EPB41L2 EPHA3 EPRS1 EPS15 ERBB4 ERBIN ERH ERP29 ESD ESYT1 ESYT2 ETF1 ETFA ETFB EVI2B EVL EWSR1 EXOC2 EXOC3 EXOC4 EXOC5 EXOC6 EXOC7 EXOC8 EXOSC2 EXOSC3 EXOSC4 EXOSC5 EXOSC6 EXOSC8 EZR F8A1 FABP5 FADD FAHD2A FAM120A FAM234A FAM91A1 FANCI FARSA FARSB FASN FBL FDFT1 FDPS FEN1 FERMT3 FIS1 FKBP1A FKBP3 FKBP4 FKBP5 FLII FLNA FLNB FLOT1 FLT1 FLVCR1 FMNL1 FN1 FN3KRP FNTA FRG1 FRYL FTH1 FTO FUBP1 FUS FXR1 FXYD2 FYB1 FYN G3BP1 G3BP2 G6PD GAK GALM GALNT2 GANAB GAPDH GAPVD1 GAR1 GART GATAD2A GCN1 GDI2 GEMIN4 GEMIN5 GET4 GFPT1 GGH GID8 GIGYF2 GIMAP5 GINS1 GINS4 GLG1 GLIPR2 GLMN GLO1 GLOD4 GLRX GLRX3 GLRX5 GLTP GLUD1 GMDS GMFB GMFG GMPS GNA11 GNA13 GNA15 GNAI2 GNAI3 GNAQ GNAS GNB1 GNB2 GNB4 GNG2 GNG5 GNL1 GNPNAT1 GOLGA7 GOLGA7B GOLPH3 GOLT1B GORASP2 GOT2 GPA33 GPC1 GPC2 GPI GPN1 GPN3 GPX4 GRB2 GRK2 GRK6 GRPEL1 GRWD1 GSK3B GSN GSPT1 GSR GSS GSTK1 GSTM1 GSTM2 GSTM3 GSTM4 GSTO1 GSTP1 GTF2E2 GTF2I GTPBP1 GTPBP4 GYS1 H1-0 H1-2 H1-5 H2AC18 H2AC21 H2AC6 H2AX H2AZ2 H2BC12 H2BC21 H2BC26 H3-3A H3C1 H3C15 H4C1 HACD3 HADH HADHB HAT1 HAUS1 HAUS2 HAUS6 HBA1 HCFC1 HDAC1 HDAC2 HDHD2 HERC2 HERC5 HGS HHIP HINT1 HINT2 HK1 HLA-A HLA-B HLA-C HMCN2 HMGB1 HMGB2 HMGCS1 HNRNPA0 HNRNPA1 HNRNPA2B1 HNRNPA3 HNRNPAB HNRNPC HNRNPD HNRNPDL HNRNPF HNRNPH1 HNRNPH2 HNRNPH3 HNRNPK HNRNPL HNRNPM HNRNPR HNRNPU HNRNPUL1 HNRNPUL2 HP1BP3 HPRT1 HRAS HSD17B10 HSD17B12 HSD17B4 HSP90AA1 HSP90AB1 HSP90B1 HSPA14 HSPA1B HSPA4 HSPA4L HSPA5 HSPA6 HSPA8 HSPA9 HSPB1 HSPD1 HSPE1 HSPH1 HTATSF1 HTT HUS1 HUWE1 HVCN1 HYOU1 IARS1 ICAM1 ICAM3 IDE IDH1 IDH2 IDH3A IDI1 IFI16 IFI35 IFITM3 IFT25 IFT27 IGF2R IGFBP2 IGSF8 ILF2 ILF3 ILKAP IMMT IMPA1 IMPDH2 INPP5D IPO11 IPO13 IPO4 IPO5 IPO7 IPO8 IPO9 IQGAP1 IQGAP2 ITCH ITGA4 ITGA5 ITGAL ITGAV ITGB1 ITGB2 ITGB5 ITGB7 ITM2A ITPA ITSN1 JAM3 JUP KARS1 KATNAL2 KCNAB2 KDM1A KHDRBS1 KHSRP KIF11 KIF14 KIF15 KIF23 KIF2A KIF4A KIF5B KIFBP KLRG2 KNTC1 KPNA2 KPNA3 KPNA4 KPNA6 KPNB1 KRAS KRT1 KRT2 KRT32 KRT78 KRT9 KRTAP3-3 KYAT3 LAIR1 LAMA3 LAMP1 LAMP2 LAMTOR1 LAMTOR3 LAMTOR4 LANCL1 LAP3 LARP1 LARP7 LARS1 LASP1 LAT LBR LCP1 LDHA LDHB LDLR LETM1 LGALS3BP LGALS9 LIG1 LIG3 LIMD2 LIME1 LIMS1 LIN7C LMBRD1 LMNB1 LNPEP LONP1 LPXN LRBA LRCH4 LRPPRC LRRC1 LRRC40 LRRC47 LRRC57 LRRC59 LRWD1 LSM12 LSM2 LSM3 LSM4 LSM6 LSM8 LSS LUC7L2 LYAR LYPLA1 LYPLA2 LYPLAL1 LZIC M6PR MACF1 MACROH2A1 MAEA MAGEB5 MAGOHB MANF MAP2K1 MAP4 MAP4K4 MAPK1 MAPK14 MAPRE1 MAPRE2 MARCKSL1 MAT2A MAT2B MATN2 MATR3 MAVS MBD2 MBD3 MBNL1 MCAM MCM2 MCM3 MCM4 MCM5 MCM6 MCM7 MCTS1 MDC1 MDH1 MDH2 ME2 MED11 MED20 MED21 MED23 MED24 MED4 MED8 MEMO1 METAP2 METTL1 MFGE8 MFSD6 MIDN MIF MINK1 MISP MITD1 MLEC MMS19 MOB1A MOB3A MOB4 MOGS MOV10 MPO MPZL1 MRI1 MRPL1 MRPL10 MRPL11 MRPL12 MRPL23 MRPL27 MRPL4 MRPL43 MRPL49 MRTO4 MSH2 MSH6 MSI2 MSN MT-CO2 MTA1 MTA2 MTAP MTCH2 MTHFD1 MTHFD1L MTHFR MTPN MTREX MTX2 MVB12B MVD MVP MYADM MYBBP1A MYH14 MYH9 MYL12A MYL3 MYL4 MYL6 MYO10 MYO18A MYO1A MYO1B MYO1C MYO1G MYO5C MYO9B NAA10 NAA15 NAA16 NAA40 NAA50 NACA NAMPT NANS NAP1L1 NAP1L4 NAPA NARS1 NASP NAT10 NCAM1 NCAPD2 NCAPD3 NCAPG NCBP1 NCBP2 NCKAP1L NCOA5 NCSTN NDFIP1 NDRG3 NDUFA5 NDUFA6 NDUFB10 NDUFB4 NDUFB9 NDUFS3 NEDD4 NEK9 NELFB NGDN NHERF1 NHP2 NIBAN2 NINJ2 NIP7 NIPSNAP1 NIT2 NLN NLRP2 NMD3 NME1 NME2 NMRAL1 NMT1 NOC2L NOC3L NOLC1 NONO NOP10 NOP2 NOP56 NOP58 NPC1 NPEPPS NPLOC4 NPM1 NPM3 NPTN NRAS NRN1 NSF NSUN2 NT5C2 NTMT1 NUBP2 NUCLEOLIN NUDC NUDCD1 NUDCD2 NUDT1 NUDT16L1 NUDT21 NUDT5 NUMA1 NUP133 NUP153 NUP205 NUP210L NUP43 NUP50 NUP54 NUP62 NUP93 NUTF2 NXF1 OARD1 OGA OLA1 OPA1 OSBP OSTF1 OTUB1 OTUD6B OXCT1 OXSR1 P4HB PA2G4 PABPC1 PABPC4 PABPN1 PACSIN2 PAF1 PAFAH1B1 PAFAH1B2 PAFAH1B3 PAICS PAK2 PAK4 PALM2AKAP2 PAM16 PAPSS1 PARK7 PARP1 PARP12 PARP4 PARVG PBDC1 PCBP1 PCBP2 PCID2 PCMT1 PCNA PDCD10 PDCD4 PDCD5 PDCD6 PDCD6IP PDCL3 PDE6D PDHB PDIA3 PDIA4 PDIA6 PDS5A PDS5B PEBP1 PECAM1 PEF1 PELP1 PEPD PFAS PFDN1 PFDN2 PFDN4 PFDN5 PFDN6 PFKL PFKM PFKP PFN1 PGAM1 PGAM5 PGD PGK1 PGLS PGRMC1 PGRMC2 PHB1 PHB2 PHF5A PHGDH PHKB PHPT1 PI4KA PICALM PIK3C2A PIK3R4 PIN1 PIP4K2A PIP4K2B PITHD1 PKM PLAA PLCG1 PLEC PLEKHO2 PLEKHS1 PLIN3 PLOD1 PLOD3 PLPBP PLS3 PLSCR1 PLSCR3 PLTP PMM2 PMPCA PMVK PNN PNO1 PNP PNPO PODXL POLD1 POLE3 POLE4 POLR1A POLR1C POLR2A POLR2B POLR2C POLR2E POLR2H POLR2I POLR2J POLR3B POMP POP1 POTEE PPA1 PPA2 PPAT PPIA PPIB PPID PPIH PPIL1 PPIL3 PPIP5K1 PPL PPM1B PPM1G PPP1CA PPP1CB PPP1CC PPP1R12A PPP1R7 PPP2CA PPP2R1A PPP2R1B PPP2R2A PPP2R5E PPP6C PPP6R1 PRC1 PRDX1 PRDX2 PRDX3 PRDX5 PRDX6 PREP PRIM1 PRIM2 PRKACA PRKACB PRKAR1A PRKCA PRKCSH PRKDC PRKRA PRMT1 PRMT5 PRPF19 PRPF3 PRPF31 PRPF38A PRPF4 PRPF40A PRPF8 PRPS1 PRPS2 PRPSAP1 PRPSAP2 PRSS2 PRSS3 PRUNE2 PSAP PSIP1 PSMA1 PSMA2 PSMA3 PSMA4 PSMA5 PSMA6 PSMA7 PSMB1 PSMB10 PSMB2 PSMB3 PSMB4 PSMB5 PSMB6 PSMB7 PSMB9 PSMC1 PSMC2 PSMC3 PSMC4 PSMC5 PSMC6 PSMD1 PSMD10 PSMD11 PSMD12 PSMD13 PSMD14 PSMD2 PSMD3 PSMD4 PSMD5 PSMD6 PSMD7 PSMD8 PSME1 PSME2 PSME3 PSME4 PSMF1 PSMG1 PSMG2 PSPC1 PSPH PTBP1 PTGES2 PTGES3 PTK7 PTMA PTP4A2 PTPA PTPN12 PTPN14 PTPRA PTPRC PUF60 PUM3 PURA PUS7 PXDN PYCR1 PYCR2 PYCR3 PYGB QDPR QTRT1 RAB10 RAB11A RAB11B RAB11FIP1 RAB13 RAB14 RAB18 RAB1A RAB1B RAB21 RAB22A RAB2A RAB35 RAB3GAP2 RAB4A RAB5A RAB5B RAB5C RAB6A RAB6C RAB7A RAB8A RAB8B RABGAP1 RABIF RAC1 RAC2 RACGAP1 RACK1 RAD21 RAD23B RAD50 RALA RALB RALY RAN RANBP1 RANBP2 RANBP9 RANGAP1 RAP1A RAP1B RAP1GDS1 RAP2A RAP2B RAP2C RARS1 RASA2 RASA3 RB1 RBBP4 RBBP7 RBM14 RBM25 RBM28 RBM39 RBM8A RBMX RCC1 RCC2 RDX RECQL RFC2 RFC3 RFC4 RFC5 RFTN1 RGS19 RGS20 RHEB RHOA RHOF RHOG RHOH RHOV RNASEH2A RNASEH2B RNF20 RNF213 RNH1 RNMT RNPS1 RO60 ROCK1 ROCK2 RP2 RPA1 RPA2 RPA3 RPF2 RPIA RPL10 RPL10A RPL11 RPL12 RPL13 RPL13A RPL14 RPL15 RPL17 RPL18 RPL18A RPL19 RPL21 RPL22 RPL22L1 RPL23 RPL23A RPL24 RPL26 RPL26L1 RPL27 RPL27A RPL28 RPL29 RPL3 RPL30 RPL31 RPL32 RPL34 RPL35 RPL35A RPL36 RPL36A RPL36AL RPL37A RPL38 RPL4 RPL5 RPL6 RPL7 RPL7A RPL8 RPL9 RPLP0 RPLP1 RPLP2 RPN1 RPN2 RPP30 RPRD1B RPS10 RPS11 RPS12 RPS13 RPS14 RPS15 RPS15A RPS16 RPS17 RPS18 RPS19 RPS2 RPS20 RPS21 RPS23 RPS24 RPS25 RPS26 RPS27 RPS27A RPS27L RPS28 RPS3 RPS3A RPS4X RPS4Y1 RPS5 RPS6 RPS7 RPS8 RPS9 RPSA RRAS2 RRBP1 RRM1 RRM2 RRP12 RSL1D1 RSU1 RTCB RTN3 RTN4 RTRAF RUVBL1 RUVBL2 S100A8 S100A9 SACM1L SAE1 SAMD9 SAP18 SAR1A SAR1B SART3 SASH3 SCAF4 SCAMP1 SCAMP2 SCAMP3 SCARB1 SCFD1 SCP2 SCRIB SDCBP SDHA SEC22B SEC23A SEC23B SEC24A SEC24B SEC24C SEC24D SEC31A SELENOI SELPLG SEMA4C SERBP1 SERINC1 SERINC5 SET SF1 SF3A1 SF3A2 SF3A3 SF3B1 SF3B2 SF3B3 SF3B4 SF3B5 SF3B6 SFN SFPQ SFXN1 SFXN3 SGTA SH2D1A SH3BGRL SHMT1 SHMT2 SHROOM3 SIM2 SIN3A SIT1 SKIC2 SKIC8 SLC12A2 SLC12A7 SLC15A1 SLC16A1 SLC19A1 SLC1A3 SLC1A4 SLC1A5 SLC23A2 SLC25A1 SLC25A10 SLC25A11 SLC25A3 SLC25A5 SLC25A6 SLC26A2 SLC26A6 SLC29A1 SLC2A1 SLC2A3 SLC31A1 SLC35B2 SLC38A1 SLC38A2 SLC38A5 SLC39A14 SLC3A2 SLC43A3 SLC44A1 SLC44A2 SLC4A2 SLC4A7 SLC52A2 SLC5A3 SLC5A6 SLC6A6 SLC7A1 SLC7A3 SLC7A5 SLC9A1 SLIT1 SLIT2 SLIT3 SLTM SMARCA4 SMARCA5 SMARCB1 SMARCC1 SMARCC2 SMARCD1 SMARCD2 SMARCE1 SMC1A SMC2 SMC3 SMC4 SMG1 SMS SMU1 SNAP23 SNAPIN SND1 SNF8 SNRNP200 SNRNP40 SNRNP70 SNRPA SNRPA1 SNRPB SNRPB2 SNRPD1 SNRPD2 SNRPD3 SNRPE SNRPF SNRPG SNU13 SNX1 SNX6 SOD1 SOD2 SON SORD SORT1 SPC24 SPIN3 SPN SPOCK2 SPTAN1 SPTB SPTBN1 SPTBN2 SRC SREK1 SRGN SRI SRM SRP14 SRP19 SRP54 SRP68 SRP72 SRP9 SRPRB SRRM1 SRRM2 SRRT SRSF1 SRSF10 SRSF11 SRSF2 SRSF3 SRSF4 SRSF5 SRSF6 SRSF7 SRSF9 SSB SSBP1 SSR1 SSR4 SSRP1 ST13 ST14 STAG2 STAM STAT1 STAT3 STAT5B STAU1 STIP1 STK26 STK39 STMN1 STMN2 STOML2 STRAP STUB1 STX4 STXBP3 SUB1 SUCLG1 SUDS3 SUGT1 SUMO2 SUPT16H SUPT5H SURF4 SV2A SVIP SYMPK SYNCRIP SYNGR1 SYNGR2 SYPL1 SYT1 TAF10 TAGLN2 TALDO1 TARDBP TARS1 TBC1D10A TBCA TBCB TBCD TBPL1 TCAF1 TCP1 TELO2 TENM1 TEX10 TFAM TFRC THBS1 THEMIS THOC1 THOC2 THOC6 THOC7 THOP1 THRAP3 THYN1 TIAL1 TIGAR TIMM13 TK1 TKT TLE3 TLN1 TM7SF3 TM9SF2 TM9SF3 TM9SF4 TMA16 TMC8 TMED10 TMED2 TMED4 TMED9 TMEM109 TMEM165 TMEM33 TMEM50A TMEM63A TMEM87A TMEM97 TMOD3 TMPO TMX1 TNFAIP8 TNPO1 TNPO3 TOMM20 TOMM22 TOMM34 TOMM70 TOP1 TOP2A TOP2B TP53RK TPD52L2 TPI1 TPM3 TPM4 TPP2 TPR TPT1 TRA2A TRA2B TRAF2 TRAPPC3 TRAPPC5 TRAPPC6B TRAT1 TRIM23 TRIM25 TRIM28 TRIM32 TRMT112 TRMT61A TSLIG3B TSN TSNAX TSPAN14 TSPAN7 TTC27 TTI1 TTLL12 TTYH3 TUBA1A TUBA1B TUBA1C TUBA4A TUBB TUBB2B TUBB3 TUBB4A TUBB4B TUBB8 TUBG1 TUBGCP2 TUBGCP3 TUFM TWF2 TXN TXNDC17 TXNL1 TXNRD1 TYMS U2AF1 U2AF1L4 U2AF2 U2SURP UBA1 UBA2 UBA5 UBA6 UBAP2 UBAP2L UBASH3A UBE2D3 UBE2I UBE2K UBE2L3 UBE2L6 UBE2M UBE2N UBE2V1 UBE2V2 UBE3A UBE4A UBR4 UBXN1 UCHL3 UCK2 UFL1 UGGT1 UGP2 ULBP1 UMPS UNC119B UNC13D UNC45A UNC80 UPF1 UPF2 USO1 USP14 USP19 USP24 USP39 USP5 USP7 USP9X VAMP2 VAMP3 VAMP5 VAMP7 VAPA VARS1 VAT1 VAV1 VBP1 VCP VDAC1 VDAC2 VDAC3 VIM VPS13A VPS13C VPS16 VPS18 VPS25 VPS26A VPS26B VPS28 VPS29 VPS35 VPS4B VPS53 VRK1 VTA1 WARS1 WASF2 WASHC4 WDR1 WDR12 WDR75 WDR77 WDR82 XAB2 XDH XPNPEP1 XPO1 XPO4 XPO5 XPO7 XPOT XRCC5 XRCC6 XRN2 XTBD1 YARS1 YBX1 YES1 YIPF3 YIPF5 YPEL5 YWHAB YWHAE YWHAG YWHAH YWHAQ YWHAZ ZAP70 ZC3HAV1 ZDHHC20 ZNF326 ZPR1 ZW10
